Gene lists read by software from the paper's tables and supplementary files (Rummagene). Names were converted to human gene symbols, whatever the organism studied; row order is not kept.

Genes (5): TRPM3 TRPV1 TRPV2 TRPV3 TRPV4
Column: usaf350.nxml-Table_1-Heat_receptor

Paper: PMC12588718
